Gene lists read by software from the paper's tables and supplementary files (Rummagene). Names were converted to human gene symbols, whatever the organism studied; row order is not kept.

Genes (19): HEMK1, DBF4B, APOH, APCS, VTN, TF, FGB, MT-CO2, MT-CO1, HP, BTBD6, AZGP1, ALB, RBP4, C3, ACTG1, ACY1, FGA, ALDOB
Column: mSystems.00135-17.nxml--Host_protein
Caption: A total of 24 host proteins are targeted by two or more viral proteins (**Table 3**)  Primary interaction (HHEV) partners that interact with multiple viral proteinseIF3AeIF4A2eEF1A1ACTG1BTBD6HPFGAFGBTFVTNAPOHC3AZGP1ALBAPCSMT-CO1MT-CO2ALDOBACY1RBP4HEMK1DBF4BC1orf61

Genes (276): FLOT2, TAGLN, DHCR7, CTSD, EIF4H, IGF1, XYLT2, FUS, SLFNL1, KIAA1191, CYLD, ACY1, VTN, CES1, PDCL, ALB, MPP1, MACF1, ABCG2, AZGP1, MCOLN1, BEX4, PPP1R7, CIRBP, PEBP1, PSAP, LSAMP, AOX1, MECP2, PKIA, C11orf24, TSG101, CSAD, DAB2IP, EIF2B5, ZNF787, NNAT, EPB41, DNAJB14, MT-ND4L, ACACA, APBB2, MARCKSL1, PSMA3, YWHAZ, REEP2, RNF187, SPTBN1, SLC35A2, ALS2CL, CTNNA1, MT2A, SEC14L1, U2SURP, ATP9A, TRAPPC2L, PLEC, VGLL4, AP1G2, KIF26A, ANKH, TUBB, WWC1, RNF168, AKIP1, RTN1, NCALD, FKBP4, MPST, SSU72, SOX2, MAD2L1, SARAF, PURA, RACK1, SETD2, ALDH1L1, SAA2, SLC2A1, ADH1B, TENM1, SLC27A5, MAP1B, EPS8, ANO2, BIRC6, RTN4, SLC7A5, MYL12A, SRSF3, H6PD, PSMB1, SNX32, OAT, ZNF117, FEZ1, GTF2H5, COPA, TMPRSS2, GLYATL1, MT-ND1, GNB2, PLIN2, POLE2, TMX2, ACTG1, APCS, MEIS2, ATP9B, ITM2C, TMBIM6, DNAJC1, STK39, RDH16, TMSB10, JPT1, C5orf24, AUTS2, BTBD6, AZIN1, MT-CO2, GBE1, KREMEN1, PPP1R3C, RBM43, RBP4, A2M, CAP2, NOLC1, SPDYE12, HP, CLPP, HADH, ZNF124, HNRNPLL, MAP1S, NBPF3, VANGL2, SNX11, NEFL, SLC22A12, TBC1D25, ZNF782, MYC, SDK2, NEFM, HM13, DNAJB5, GRB2, SGPL1, SERINC1, GOLGB1, APOA1, MT-CO1, TEKT4, PPIE, SLC20A2, KIRREL3, HPX, NEIL1, PCDH8, UBB, KAT6B, DNAJA3, APOH, SEZ6L, RBFOX3, SHLD2, SERPING1, UBE4B, CLOCK, APLP1, THRA, CD63, SCO1, YWHAQ, NMT1, C8A, ACVR2A, NABP2, CP, GRINA, FGA, FUT2, SCAND1, ATCAY, MAP2K5, TF, TCP1, LITAF, BORCS5, ALDH2, RNF170, EIF2AK4, DBF4B, SRCIN1, TSPAN7, PRDX3, TNKS2, PYGM, KLHL36, PCBP1, CD24, GPRC5C, HEMK1, ATXN2, DAZAP2, FGB, SFTPB, FNDC1, COG1, TPST2, C3, TTPA, PSMB4, ANKRD36, FTL, TUBB2A, ZBED6, C4A, EIF3A, HDAC5, CRK, HDAC2, ERC2, MAGI1, SEC62, NR2F6, MACROH2A2, JOSD1, MAGED1, MTFP1, RNF38, CENATAC, MMADHC, ALDOB, WSB1, HRG, ASGR2, HIPK2, STMN3, RPS23, APOL1, RPL29, CTSF, NME2, LGALS1, MYL6, THY1, ZDHHC6, MASP1, PCGF3, KLHDC2, PUS1, EEF1A1, BRD2, OSBPL2, NPLOC4, SHISA5, EIF4A2, TDRD7, TIMM50, AGL, GPM6A, PJA2, RNF213, PI4KA, TM4SF4, DCXR, GOLGA7, ORC4, PRXL2B, HNF1A, MT-ATP6, MGRN1, YARS1
Column: sys001182163st3.xlsx-Sheet1-Unnamed_1

Genes (52): FEZ1, BRD2, APLP1, ACTG1, LSAMP, COG1, MACROH2A2, TSG101, TUBB2A, EIF3A, RNF187, KREMEN1, EPS8, JPT1, FNDC1, SLC2A1, DNAJB5, PCDH8, SDK2, DBF4B, UBB, BIRC6, PSAP, PCBP1, FUS, RNF168, KIAA1191, SARAF, MAD2L1, GRB2, EEF1A1, TUBB, CTSF, CIRBP, NPLOC4, ZDHHC6, CSAD, MACF1, MCOLN1, MAP1B, BTBD6, ITM2C, TSPAN7, PDCL, RTN1, PSMB1, NRXN2, MAP2K5, DAZAP2, AZIN1, U2SURP, MARCKSL1
Column: sys001182163st4.xlsx-Sheet1-TABLE_S4_Comparison_of_expression_of_HHEV_proteins_identified_by_fetal_brain_library_screening_in_human_brain_and_liver_tissues

Genes (6): TSPAN7, SHKBP1, CDT1, ADH1B, BRCA1, UBD
Column: sys001182163st5.xlsx-BINGO_analysis_of_V-Hhev_data-Unnamed_6

Genes (6): IQGAP1, TNFRSF11B, FAM131C, UBB, PPIE, MED28
Column: sys001182163st5.xlsx-BINGO_analysis_of_V-Hhev_data-Unnamed_9

Genes (6): UGP2, SLC35A2, GRIN2B, NRCAM, ITGA6, SH2D1A
Column: sys001182163st5.xlsx-BINGO_analysis_of_V-Hhev_data-Unnamed_10

Genes (7): TM4SF4, GFI1B, NEDD4, SUMO4, GRIN2D, APOA2, CXCL10
Column: sys001182163st5.xlsx-BINGO_analysis_of_V-Hhev_data-Unnamed_11

Genes (7): ACTG1, BAG1, TENT5C, BTBD2, FHOD1, ST3GAL3, ITGA8
Column: sys001182163st5.xlsx-BINGO_analysis_of_V-Hhev_data-Unnamed_12

Genes (7): PPID, BAG3, STUB1, SERPINE1, NCOA1, AZGP1, DAB2
Column: sys001182163st5.xlsx-BINGO_analysis_of_V-Hhev_data-Unnamed_13

Genes (6): ZFYVE9, OLFML3, MAT1A, DNMT1, APLP1, RPLP1
Column: sys001182163st5.xlsx-BINGO_analysis_of_V-Hhev_data-Unnamed_14

Genes (6): CIRBP, SLC2A1, CD9, BAG2, DAB1, PQBP1
Column: sys001182163st5.xlsx-BINGO_analysis_of_V-Hhev_data-Unnamed_15

Genes (7): PDCD6, PIK3CA, GAB3, COL9A2, SLC2A4, NR2F6, APOH
Column: sys001182163st5.xlsx-BINGO_analysis_of_V-Hhev_data-Unnamed_16

Genes (7): GRB7, RAB27A, SLC2A3, NR2F2, MCOLN1, UBC, TRDMT1
Column: sys001182163st5.xlsx-BINGO_analysis_of_V-Hhev_data-Unnamed_17

Genes (6): MAP2K5, DDX24, PUF60, CD2, RBM42, SH3GL3
Column: sys001182163st5.xlsx-BINGO_analysis_of_V-Hhev_data-Unnamed_18

Genes (7): UBB, GPSM1, PDCD7, ZCCHC10, FTL, PIK3CG, SMARCD1
Column: sys001182163st5.xlsx-BINGO_analysis_of_V-Hhev_data-Unnamed_19

Genes (5): CLTA, CD4, C4A, SLC2A1, SF1
Column: sys001182163st5.xlsx-BINGO_analysis_of_V-Hhev_data-Unnamed_20

Genes (6): C4B, DDX20, LGALS13, VPS36, SARAF, IGFBP7
Column: sys001182163st5.xlsx-BINGO_analysis_of_V-Hhev_data-Unnamed_21

Genes (6): NEIL1, PSG9, INSR, UGCG, IGFBP6, SELPLG
Column: sys001182163st5.xlsx-BINGO_analysis_of_V-Hhev_data-Unnamed_22

Genes (6): LAX1, ARHGAP17, EGFR, BTBD6, NFATC1, PTBP1
Column: sys001182163st5.xlsx-BINGO_analysis_of_V-Hhev_data-Unnamed_23

Genes (6): F8, IRS4, CXCR3, SERPING1, GADD45G, GBA1
Column: sys001182163st5.xlsx-BINGO_analysis_of_V-Hhev_data-Unnamed_24

Genes (6): EXD3, CYP2E1, TOMM20, KLK6, IRS2, DSTN
Column: sys001182163st5.xlsx-BINGO_analysis_of_V-Hhev_data-Unnamed_25

Genes (6): BTBD6, RET, SH3KBP1, MAG, PCBP4, NR0B2
Column: sys001182163st5.xlsx-BINGO_analysis_of_V-Hhev_data-Unnamed_26

Genes (6): SERPING1, NCALD, MAD2L1, KLK2, ADAM17, CXCR4
Column: sys001182163st5.xlsx-BINGO_analysis_of_V-Hhev_data-Unnamed_27

Genes (6): F7, PCBP1, MTA3, KLK3, ATP9B, SLC27A6
Column: sys001182163st5.xlsx-BINGO_analysis_of_V-Hhev_data-Unnamed_28

Genes (6): PCBP2, FBP1, LSAMP, CBL, MARK4, ADAM19
Column: sys001182163st5.xlsx-BINGO_analysis_of_V-Hhev_data-Unnamed_29

Genes (6): ORMDL3, SRSF10, NEIL1, HLA-DQA1, SHC1, CLPP
Column: sys001182163st5.xlsx-BINGO_analysis_of_V-Hhev_data-Unnamed_30

Genes (6): EIF2AK4, ADAM12, MED10, TUBA1A, RAF1, ACTN1
Column: sys001182163st5.xlsx-BINGO_analysis_of_V-Hhev_data-Unnamed_31

Genes (6): GADD45A, SARS2, MTA1, C4BPA, FUS, SHC3
Column: sys001182163st5.xlsx-BINGO_analysis_of_V-Hhev_data-Unnamed_32

Genes (6): TMX2, BAD, MAPK1, SLC27A5, SHC2, PDE4D
Column: sys001182163st5.xlsx-BINGO_analysis_of_V-Hhev_data-Unnamed_33

Genes (6): SERPINF2, COL5A1, TPST2, CHUK, NOL12, IRS1
Column: sys001182163st5.xlsx-BINGO_analysis_of_V-Hhev_data-Unnamed_34

Genes (6): PMPCB, JUN, RBP4, USP6NL, PHC1, RBPMS
Column: sys001182163st5.xlsx-BINGO_analysis_of_V-Hhev_data-Unnamed_35

Genes (6): ADAM15, MAD2L1BP, BACE1, SHC4, ZBED1, GRB2
Column: sys001182163st5.xlsx-BINGO_analysis_of_V-Hhev_data-Unnamed_36

Genes (6): SGSM2, SHBG, ALDOB, F2, USP7, CYBB
Column: sys001182163st5.xlsx-BINGO_analysis_of_V-Hhev_data-Unnamed_37

Genes (6): ZNF384, EPOR, PRKCA, DAZAP2, USP8, BPY2C
Column: sys001182163st5.xlsx-BINGO_analysis_of_V-Hhev_data-Unnamed_38

Genes (6): PSMB4, VPS28, COL1A2, PRKCI, ABTB2, RYR2
Column: sys001182163st5.xlsx-BINGO_analysis_of_V-Hhev_data-Unnamed_39

Genes (6): COL1A1, SNTA1, SFN, TUBB, ARHGAP27, MAPK8
Column: sys001182163st5.xlsx-BINGO_analysis_of_V-Hhev_data-Unnamed_40

Genes (6): PRKCG, EIF3A, RAB3GAP2, POLR2C, PTGFRN, ARL8B
Column: sys001182163st5.xlsx-BINGO_analysis_of_V-Hhev_data-Unnamed_41

Genes (6): CCT3, MAPK7, FGA, UBE2I, BAG6, TENT5C
Column: sys001182163st5.xlsx-BINGO_analysis_of_V-Hhev_data-Unnamed_42

Genes (6): SLC35A2, PRKCE, MACF1, EIF2AK4, UBA52, SUMO4
Column: sys001182163st5.xlsx-BINGO_analysis_of_V-Hhev_data-Unnamed_43

Genes (6): LRPPRC, GCH1, SH3GL2, APOB, FSHR, PSMB1
Column: sys001182163st5.xlsx-BINGO_analysis_of_V-Hhev_data-Unnamed_44

Genes (6): MRPL20, HLA-DRA, FGB, ATXN10, PRKCD, PRRC2A
Column: sys001182163st5.xlsx-BINGO_analysis_of_V-Hhev_data-Unnamed_45

Genes (5): APOE, GC, CSAD, CPN1, XRN2
Column: sys001182163st5.xlsx-BINGO_analysis_of_V-Hhev_data-Unnamed_46

Genes (6): ALB, PROC, WWP1, POLR2A, NGF, RAD23B
Column: sys001182163st5.xlsx-BINGO_analysis_of_V-Hhev_data-Unnamed_47

Genes (5): CD46, STAU1, RALGPS1, EID1, PRKCB
Column: sys001182163st5.xlsx-BINGO_analysis_of_V-Hhev_data-Unnamed_48

Genes (6): RAD23A, DRD3, SUMO1, RNF168, LCAT, UBE2N
Column: sys001182163st5.xlsx-BINGO_analysis_of_V-Hhev_data-Unnamed_49

Genes (6): APOH, PRKD1, SQSTM1, PABPC4, DNAJA3, DRD4
Column: sys001182163st5.xlsx-BINGO_analysis_of_V-Hhev_data-Unnamed_50

Genes (6): TEX28, TYK2, EEF1A1, FNDC1, GAST, CCNG1
Column: sys001182163st5.xlsx-BINGO_analysis_of_V-Hhev_data-Unnamed_51

Genes (6): CD82, SAP30L, BCL2L1, NPLOC4, AATF, TIMP1
Column: sys001182163st5.xlsx-BINGO_analysis_of_V-Hhev_data-Unnamed_52

Genes (6): VDR, ACY1, NSMAF, THBS1, MYBL2, CFL2
Column: sys001182163st5.xlsx-BINGO_analysis_of_V-Hhev_data-Unnamed_53

Genes (6): HGD, WWOX, XAB2, CFL1, NAT1, FGG
Column: sys001182163st5.xlsx-BINGO_analysis_of_V-Hhev_data-Unnamed_54

Genes (6): FTL, TUBB, CD63, ILF3, ARIH2, SCIN
Column: sys001182163st5.xlsx-BINGO_analysis_of_V-Hhev_data-Unnamed_55

Genes (6): PDCL, ANAPC2, TCERG1, STAT1, PFN2, PPIE
Column: sys001182163st5.xlsx-BINGO_analysis_of_V-Hhev_data-Unnamed_56

Genes (6): UBASH3B, MDM2, STAT3, HNRNPK, GBE1, PLD1
Column: sys001182163st5.xlsx-BINGO_analysis_of_V-Hhev_data-Unnamed_57

Genes (6): NGFR, FGA, INS, BCR, AGTRAP, EPS8
Column: sys001182163st5.xlsx-BINGO_analysis_of_V-Hhev_data-Unnamed_58

Genes (5): POLE2, ZAP70, VTI1B, PRNP, DKK1
Column: sys001182163st5.xlsx-BINGO_analysis_of_V-Hhev_data-Unnamed_59

Genes (6): MATR3, FBXO31, UBASH3A, BRMS1, RPL6, TXNDC9
Column: sys001182163st5.xlsx-BINGO_analysis_of_V-Hhev_data-Unnamed_60

Genes (5): PABPC1, CIRBP, MAPK12, FGB, CD40
Column: sys001182163st5.xlsx-BINGO_analysis_of_V-Hhev_data-Unnamed_61

Genes (6): SREK1, TTBK1, AP4M1, RACK1, PSMD11, PRKCZ
Column: sys001182163st5.xlsx-BINGO_analysis_of_V-Hhev_data-Unnamed_62

Genes (6): DCXR, ESRRA, ATP6V1E1, MBL2, TEK, DCTN1
Column: sys001182163st5.xlsx-BINGO_analysis_of_V-Hhev_data-Unnamed_63

Genes (6): DCTN2, MAPK14, HNRNPD, TNF, DNAJB5, TAOK2
Column: sys001182163st5.xlsx-BINGO_analysis_of_V-Hhev_data-Unnamed_64

Genes (6): TJP2, TSG101, GPRC5C, CELF2, C1QA, ANGPTL1
Column: sys001182163st5.xlsx-BINGO_analysis_of_V-Hhev_data-Unnamed_65

Genes (6): XIAP, ESRRG, HSPE1, THRA, C1QB, MARCKSL1
Column: sys001182163st5.xlsx-BINGO_analysis_of_V-Hhev_data-Unnamed_66

Genes (6): TAF9, U2SURP, MAEA, CCR8, C1R, NXF2
Column: sys001182163st5.xlsx-BINGO_analysis_of_V-Hhev_data-Unnamed_67

Genes (6): TIMM50, CEP55, NDC80, KRT15, THRB, HNRNPC
Column: sys001182163st5.xlsx-BINGO_analysis_of_V-Hhev_data-Unnamed_68

Genes (6): NXF1, CCR3, TRAF6, CCDC85B, RNF187, C1S
Column: sys001182163st5.xlsx-BINGO_analysis_of_V-Hhev_data-Unnamed_69

Genes (6): VEGFA, SLC6A3, CMKLR2, HP, B4GALT1, FAM131C
Column: sys001182163st5.xlsx-BINGO_analysis_of_V-Hhev_data-Unnamed_70

Genes (6): MT-CO1, FHIP1B, RPA2, GNGT1, CCR2, UBQLN4
Column: sys001182163st5.xlsx-BINGO_analysis_of_V-Hhev_data-Unnamed_71

Genes (6): COL14A1, MAP3K3, RPE65, HNRNPLL, PLA2G2A, DHDDS
Column: sys001182163st5.xlsx-BINGO_analysis_of_V-Hhev_data-Unnamed_72

Genes (6): PNP, ATP5F1C, VAV3, RGS2, CD151, MAP3K2
Column: sys001182163st5.xlsx-BINGO_analysis_of_V-Hhev_data-Unnamed_73

Genes (5): LPA, TGM2, KRTAP4-12, ALDOA, TAF6
Column: sys001182163st5.xlsx-BINGO_analysis_of_V-Hhev_data-Unnamed_74

Genes (5): TMX2, GSTM4, RTN1, HRG, PPP4R3B
Column: sys001182163st5.xlsx-BINGO_analysis_of_V-Hhev_data-Unnamed_75

Genes (6): SMURF2, ASGR2, TPT1, FUS, VAV2, GAPDH
Column: sys001182163st5.xlsx-BINGO_analysis_of_V-Hhev_data-Unnamed_76

Genes (6): FXN, SMURF1, TPST2, RBMX, PIK3R1, SRRM1
Column: sys001182163st5.xlsx-BINGO_analysis_of_V-Hhev_data-Unnamed_77

Genes (6): PDE6G, RNF34, CEP126, PCBP1, RBP4, DPT
Column: sys001182163st5.xlsx-BINGO_analysis_of_V-Hhev_data-Unnamed_78

Genes (6): NDUFS8, OLFM4, PIK3R2, RBM11, VAV1, CACHD1
Column: sys001182163st5.xlsx-BINGO_analysis_of_V-Hhev_data-Unnamed_79

Genes (6): ELF4, CRIPT, STAMBP, PAG1, HSPBP1, NR2F6
Column: sys001182163st5.xlsx-BINGO_analysis_of_V-Hhev_data-Unnamed_80

Genes (6): NEK1, HEMK1, TSG101, LAT, PHYHIP, TCP1
Column: sys001182163st5.xlsx-BINGO_analysis_of_V-Hhev_data-Unnamed_81

Genes (6): ALS2CL, ALDOB, U2SURP, SCAMP3, IL2RB, PLK1
Column: sys001182163st5.xlsx-BINGO_analysis_of_V-Hhev_data-Unnamed_82

Genes (6): DARS1, CD72, GTF2F1, MAP1A, APCS, EZH2
Column: sys001182163st5.xlsx-BINGO_analysis_of_V-Hhev_data-Unnamed_83

Genes (6): PRKAR1A, OCRL, SPI1, MAP1B, SARAF, NRXN2
Column: sys001182163st5.xlsx-BINGO_analysis_of_V-Hhev_data-Unnamed_84

Genes (6): PNRC1, CALR, SCOC, TP63, MAGOH, ZDHHC6
Column: sys001182163st5.xlsx-BINGO_analysis_of_V-Hhev_data-Unnamed_85

Genes (6): USP1, COIL, PRKN, MPP1, MTNR1B, RNF187
Column: sys001182163st5.xlsx-BINGO_analysis_of_V-Hhev_data-Unnamed_86

Genes (5): DAXX, ADA, ATXN1, SOCS1, MERTK
Column: sys001182163st5.xlsx-BINGO_analysis_of_V-Hhev_data-Unnamed_87

Genes (6): SHLD2, YBX1, SAT1, CD74, BCL2A1, ATXN3
Column: sys001182163st5.xlsx-BINGO_analysis_of_V-Hhev_data-Unnamed_88

Genes (6): SOCS7, HPX, UCHL1, SERPINA5, EPHB1, SDK2
Column: sys001182163st5.xlsx-BINGO_analysis_of_V-Hhev_data-Unnamed_89

Genes (5): MAP1S, NR0B2, WWC1, CALU, IL4R
Column: sys001182163st5.xlsx-BINGO_analysis_of_V-Hhev_data-Unnamed_90

Genes (6): SERPINA4, HNRNPLL, PCDH8, POR, TK1, RSRC1
Column: sys001182163st5.xlsx-BINGO_analysis_of_V-Hhev_data-Unnamed_91

Genes (5): C1RL, EPHB2, LAT2, JPT1, ANP32A
Column: sys001182163st5.xlsx-BINGO_analysis_of_V-Hhev_data-Unnamed_92

Genes (5): QKI, MPO, AHSG, MAP4K5, RHOU
Column: sys001182163st5.xlsx-BINGO_analysis_of_V-Hhev_data-Unnamed_93

Genes (6): KLHDC2, ALOX5, NR1H2, LRP12, HNRNPLL, FGF2
Column: sys001182163st5.xlsx-BINGO_analysis_of_V-Hhev_data-Unnamed_94

Genes (6): TCF21, GHR, PI4K2A, AMBP, NDUFS7, IGFBP1
Column: sys001182163st5.xlsx-BINGO_analysis_of_V-Hhev_data-Unnamed_95

Genes (6): IGFBP2, ALS2CL, C8A, NDUFS8, EPHB6, USO1
Column: sys001182163st5.xlsx-BINGO_analysis_of_V-Hhev_data-Unnamed_96

Genes (5): BMPR1B, GNB2, ATF7IP, PAEP, CSF2RB
Column: sys001182163st5.xlsx-BINGO_analysis_of_V-Hhev_data-Unnamed_97

Genes (5): MT-CO2, HEMK1, STRAP, TANGO6, IGFBP3
Column: sys001182163st5.xlsx-BINGO_analysis_of_V-Hhev_data-Unnamed_98

Genes (6): AR, ELK1, EIF4A2, NR1H3, KNG1, IGFBP4
Column: sys001182163st5.xlsx-BINGO_analysis_of_V-Hhev_data-Unnamed_99

Genes (5): CDK1, IGFBP5, MAP4K1, BLNK, APCS
Column: sys001182163st5.xlsx-BINGO_analysis_of_V-Hhev_data-Unnamed_100

Genes (6): GIPC1, SH3BP2, PDCL, PLAT, LYN, SIT1
Column: sys001182163st5.xlsx-BINGO_analysis_of_V-Hhev_data-Unnamed_101

Genes (5): ESR1, MDFI, PIK3C2B, SOX6, A2M
Column: sys001182163st5.xlsx-BINGO_analysis_of_V-Hhev_data-Unnamed_102

Genes (6): UBAC1, ESR2, DBF4B, SDK2, SH3KBP1, KMT2A
Column: sys001182163st5.xlsx-BINGO_analysis_of_V-Hhev_data-Unnamed_103

Genes (6): GDE1, MASP1, PEBP1, FTH1, RB1, ELANE
Column: sys001182163st5.xlsx-BINGO_analysis_of_V-Hhev_data-Unnamed_104

Genes (6): SRC, CTSD, CDK5, MASP2, TP53, TP53BP2
Column: sys001182163st5.xlsx-BINGO_analysis_of_V-Hhev_data-Unnamed_105

Genes (6): LYZ, VASP, TUBB2A, UBB, PSMB5, CELSR1
Column: sys001182163st5.xlsx-BINGO_analysis_of_V-Hhev_data-Unnamed_106

Genes (6): CD63, OSTM1, ADRB2, PGD, PSMB4, KIAA1191
Column: sys001182163st5.xlsx-BINGO_analysis_of_V-Hhev_data-Unnamed_107

Genes (6): ADRB1, LAPTM5, KLHDC2, XRCC1, KDR, MT-ND1
Column: sys001182163st5.xlsx-BINGO_analysis_of_V-Hhev_data-Unnamed_109

Genes (6): CHRM4, CITED1, PSMB1, CCT5, ARHGEF11, SLC27A5
Column: sys001182163st5.xlsx-BINGO_analysis_of_V-Hhev_data-Unnamed_110

Genes (6): TM4SF4, PSMB3, SSR1, C8G, NR1I3, IGF2R
Column: sys001182163st5.xlsx-BINGO_analysis_of_V-Hhev_data-Unnamed_111

Genes (6): CTSF, SFTPD, C8A, RNF7, SIGLEC7, SYP
Column: sys001182163st5.xlsx-BINGO_analysis_of_V-Hhev_data-Unnamed_112

Genes (6): ZFAND2B, GBE1, RNF11, SERPINB9, ACTG1, TF
Column: sys001182163st5.xlsx-BINGO_analysis_of_V-Hhev_data-Unnamed_113

Genes (5): TAF10, NDRG1, NTRK1, ACBD3, GPRC5C
Column: sys001182163st5.xlsx-BINGO_analysis_of_V-Hhev_data-Unnamed_114

Genes (6): CD59, C8B, C3, MAT1A, MT-ND1, RNF10
Column: sys001182163st5.xlsx-BINGO_analysis_of_V-Hhev_data-Unnamed_115

Genes (6): NAA10, FANCD2, AZIN1, CLASP2, NTRK2, LCP2
Column: sys001182163st5.xlsx-BINGO_analysis_of_V-Hhev_data-Unnamed_116

Genes (6): RACK1, DCN, LUC7L2, EIF4A2, ABLIM1, SKIL
Column: sys001182163st5.xlsx-BINGO_analysis_of_V-Hhev_data-Unnamed_117

Genes (6): EWSR1, NR3C2, PPARD, LSM3, SERPINB2, ITM2C
Column: sys001182163st5.xlsx-BINGO_analysis_of_V-Hhev_data-Unnamed_118

Genes (6): SRGN, GNG3, CALCOCO2, VCAN, MT-ND4L, TOLLIP
Column: sys001182163st5.xlsx-BINGO_analysis_of_V-Hhev_data-Unnamed_119

Genes (6): C9, DCN, PCDHA4, APLP1, FAS, AXIN1
Column: sys001182163st5.xlsx-BINGO_analysis_of_V-Hhev_data-Unnamed_120

Genes (5): PPARG, C3, PARD6A, TLK2, NR3C1
Column: sys001182163st5.xlsx-BINGO_analysis_of_V-Hhev_data-Unnamed_121

Genes (6): VPS37A, MAFF, TFR2, GNG4, FNDC1, CDH5
Column: sys001182163st5.xlsx-BINGO_analysis_of_V-Hhev_data-Unnamed_122

Genes (6): CCNA1, VPS37B, SERPINC1, C5, TAC3, ITK
Column: sys001182163st5.xlsx-BINGO_analysis_of_V-Hhev_data-Unnamed_123

Genes (6): FPR1, HRG, VPS37C, GNG5, PTPN6, TSC22D1
Column: sys001182163st5.xlsx-BINGO_analysis_of_V-Hhev_data-Unnamed_124

Genes (6): TEKT4, ANXA6, ZMYM2, VPS37D, GNG7, ABI2
Column: sys001182163st5.xlsx-BINGO_analysis_of_V-Hhev_data-Unnamed_125

Genes (6): ABI1, CD151, IGF1R, ACY1, HSPA8, MAP2K5
Column: sys001182163st5.xlsx-BINGO_analysis_of_V-Hhev_data-Unnamed_126

Genes (6): SYK, AZIN1, CANX, BRD2, CCDC120, CSTF2
Column: sys001182163st5.xlsx-BINGO_analysis_of_V-Hhev_data-Unnamed_127

Genes (6): PTPN4, SPINK7, MT-ND4L, CES1, PTPRM, TSPYL2
Column: sys001182163st5.xlsx-BINGO_analysis_of_V-Hhev_data-Unnamed_128

Genes (6): TBC1D25, REL, HSPH1, PSAP, AMPH, ROCK1
Column: sys001182163st5.xlsx-BINGO_analysis_of_V-Hhev_data-Unnamed_129

Genes (5): NAT1, FXN, CRYAA, DNAAF5, COL7A1
Column: sys001182163st5.xlsx-BINGO_analysis_of_V-Hhev_data-Unnamed_130

Genes (6): PLCG1, DDX19B, TSC22D4, MT-ATP6, CAP1, NCF1
Column: sys001182163st5.xlsx-BINGO_analysis_of_V-Hhev_data-Unnamed_131

Genes (6): CERS2, MAP1B, RXRB, SERPINC1, PAFAH1B3, SULT1E1
Column: sys001182163st5.xlsx-BINGO_analysis_of_V-Hhev_data-Unnamed_132

Genes (6): RGS19, H2BC26, HABP4, RXRA, EXOC4, SH2B3
Column: sys001182163st5.xlsx-BINGO_analysis_of_V-Hhev_data-Unnamed_133

Genes (6): PAFAH1B1, SKP2, EXOC3, FCGR3A, PTPN1, BIRC6
Column: sys001182163st5.xlsx-BINGO_analysis_of_V-Hhev_data-Unnamed_134

Genes (5): SH2B2, FCGR3B, DCXR, DAZL, PTPRS
Column: sys001182163st5.xlsx-BINGO_analysis_of_V-Hhev_data-Unnamed_135

Genes (6): RPL29, HNF4G, SH2B1, C2, GOLGA4, ST7
Column: sys001182163st5.xlsx-BINGO_analysis_of_V-Hhev_data-Unnamed_136

Genes (6): COX17, CYP2E1, H4C16, PAPSS1, HPX, PAFAH1B2
Column: sys001182163st5.xlsx-BINGO_analysis_of_V-Hhev_data-Unnamed_137

Genes (5): PCM1, GOLM1, MAP1S, HSPA5, CRP
Column: sys001182163st5.xlsx-BINGO_analysis_of_V-Hhev_data-Unnamed_138

Genes (6): BRD1, AOX1, TUBB3, INPP5D, FASLG, MAGED2
Column: sys001182163st5.xlsx-BINGO_analysis_of_V-Hhev_data-Unnamed_139

Genes (6): HBB, ZBTB22, PTPRO, TIMM50, KREMEN1, BRD2
Column: sys001182163st5.xlsx-BINGO_analysis_of_V-Hhev_data-Unnamed_140

Genes (6): CTTN, PLAUR, HSPA8, UFD1, MACROH2A2, DAZ1
Column: sys001182163st5.xlsx-BINGO_analysis_of_V-Hhev_data-Unnamed_141

Genes (6): SHLD2, MT2A, LRSAM1, PAK2, CHD3, ST13
Column: sys001182163st5.xlsx-BINGO_analysis_of_V-Hhev_data-Unnamed_142

Genes (6): YJU2B, VIL1, GSN, CP, UPF1, COL4A4
Column: sys001182163st5.xlsx-BINGO_analysis_of_V-Hhev_data-Unnamed_143

Genes (6): PAK4, HNF4A, COG1, OPRL1, GRM1, COL4A3
Column: sys001182163st5.xlsx-BINGO_analysis_of_V-Hhev_data-Unnamed_144

Genes (6): EIF2S2, LTF, IGFBP4, AIMP2, CD163, BGLAP
Column: sys001182163st5.xlsx-BINGO_analysis_of_V-Hhev_data-Unnamed_145

Genes (6): LMNA, CNTNAP2, COL4A1, TGIF1, GOLGB1, RAD51
Column: sys001182163st5.xlsx-BINGO_analysis_of_V-Hhev_data-Unnamed_146

Genes (6): FEZ1, ADAMTS1, AXL, PSMD4, AMBP, FLT1
Column: sys001182163st5.xlsx-BINGO_analysis_of_V-Hhev_data-Unnamed_147

Genes (5): NCKIPSD, GNAO1, TRIM27, BLMH, MST1R
Column: sys001182163st5.xlsx-BINGO_analysis_of_V-Hhev_data-Unnamed_148

Genes (5): FLT3, PAK1, RAB5A, PHF10, GRAP2
Column: sys001182163st5.xlsx-BINGO_analysis_of_V-Hhev_data-Unnamed_149

Genes (5): IGF1, IFNGR2, PSAP, MAP3K10, ADAMTS4
Column: sys001182163st5.xlsx-BINGO_analysis_of_V-Hhev_data-Unnamed_150

Genes (5): LY6G6F, MAP3K14, KHDRBS1, FLT4, IGF2
Column: sys001182163st5.xlsx-BINGO_analysis_of_V-Hhev_data-Unnamed_151

Genes (5): TP73, GNAI3, HSP90AA1, HCK, MAP3K12
Column: sys001182163st5.xlsx-BINGO_analysis_of_V-Hhev_data-Unnamed_152

Genes (5): TG, FBN1, KHDRBS2, GNAI2, PLSCR1
Column: sys001182163st5.xlsx-BINGO_analysis_of_V-Hhev_data-Unnamed_153

Genes (5): TF, DPYSL2, NRXN2, LRP1, ERBB4
Column: sys001182163st5.xlsx-BINGO_analysis_of_V-Hhev_data-Unnamed_154

Genes (5): DUSP1, BLOC1S6, GNAI1, ANXA5, MPP1
Column: sys001182163st5.xlsx-BINGO_analysis_of_V-Hhev_data-Unnamed_156

Genes (5): MINK1, SFPQ, SMC3, ZBTB16, HSPA1A
Column: sys001182163st5.xlsx-BINGO_analysis_of_V-Hhev_data-Unnamed_158

Genes (5): MAGEA4, ANXA2, DNALI1, NRXN1, LRP8
Column: sys001182163st5.xlsx-BINGO_analysis_of_V-Hhev_data-Unnamed_160

Genes (5): IFNAR1, STT3A, MYO15A, COL4A5, CP
Column: sys001182163st5.xlsx-BINGO_analysis_of_V-Hhev_data-Unnamed_161

Genes (5): FCGR1A, PPP1R9A, EIF4G1, NPHP1, LRP2
Column: sys001182163st5.xlsx-BINGO_analysis_of_V-Hhev_data-Unnamed_163

Genes (5): STOM, RALY, NPLOC4, CD22, MACROH2A2
Column: sys001182163st5.xlsx-BINGO_analysis_of_V-Hhev_data-Unnamed_164

Genes (5): AFDN, MAP2K1, IFNAR2, ZNF581, JAK1
Column: sys001182163st5.xlsx-BINGO_analysis_of_V-Hhev_data-Unnamed_165

Genes (5): JAK2, EIF4G2, LMO2, CD28, TGFBR1
Column: sys001182163st5.xlsx-BINGO_analysis_of_V-Hhev_data-Unnamed_166

Genes (5): TGFB1, CRKL, MLLT3, GGA1, PPFIBP2
Column: sys001182163st5.xlsx-BINGO_analysis_of_V-Hhev_data-Unnamed_167

Genes (5): CXCL10, CAP2, HGF, LACRT, GGA3
Column: sys001182163st5.xlsx-BINGO_analysis_of_V-Hhev_data-Unnamed_169

Genes (5): RAPSN, CSNK2A2, MT-ATP6, FEZ1, CTSE
Column: sys001182163st5.xlsx-BINGO_analysis_of_V-Hhev_data-Unnamed_171

Genes (5): DIS3L2, MAP2, YWHAB, PVR, AZGP1
Column: sys001182163st5.xlsx-BINGO_analysis_of_V-Hhev_data-Unnamed_172

Genes (5): CTSD, CSNK2A1, PCNA, CD1B, SYT1
Column: sys001182163st5.xlsx-BINGO_analysis_of_V-Hhev_data-Unnamed_173

Genes (5): MAP4, MRPL42, CDKN2C, PEBP1, BIRC6
Column: sys001182163st5.xlsx-BINGO_analysis_of_V-Hhev_data-Unnamed_174

Genes (5): CDX2, HGS, NLGN3, CTSB, TGFBI
Column: sys001182163st5.xlsx-BINGO_analysis_of_V-Hhev_data-Unnamed_175

Genes (5): IL1B, CHRND, PDLIM7, KIAA1191, BIRC5
Column: sys001182163st5.xlsx-BINGO_analysis_of_V-Hhev_data-Unnamed_176

Genes (5): TNK2, BIRC2, FRS3, SPAST, STAR
Column: sys001182163st5.xlsx-BINGO_analysis_of_V-Hhev_data-Unnamed_177

Genes (5): U2AF2, MAP6, FRS2, COG3, CTSG
Column: sys001182163st5.xlsx-BINGO_analysis_of_V-Hhev_data-Unnamed_178

Genes (5): CTSF, SNCA, DPP3, COG4, RPS27A
Column: sys001182163st5.xlsx-BINGO_analysis_of_V-Hhev_data-Unnamed_179

Genes (5): GNAZ, SYT9, TSPY1, CIB1, FBLN1
Column: sys001182163st5.xlsx-BINGO_analysis_of_V-Hhev_data-Unnamed_180

Genes (5): CALD1, YWHAG, PTPN22, STMN2, HNF1A
Column: sys001182163st5.xlsx-BINGO_analysis_of_V-Hhev_data-Unnamed_181

Genes (5): BAIAP2, CD19, CDC16, PDIA3, NDUFB9
Column: sys001182163st5.xlsx-BINGO_analysis_of_V-Hhev_data-Unnamed_182

Genes (5): CD2AP, HLA-A, SYNJ1, FCGR2B, TNFRSF1A
Column: sys001182163st5.xlsx-BINGO_analysis_of_V-Hhev_data-Unnamed_184

Genes (5): RGS12, RTN1, GOT2, FYN, LAMTOR5
Column: sys001182163st5.xlsx-BINGO_analysis_of_V-Hhev_data-Unnamed_185

Genes (5): SYN1, GABRR2, FYTTD1, CFP, CFHR3
Column: sys001182163st5.xlsx-BINGO_analysis_of_V-Hhev_data-Unnamed_186

Genes (5): CFHR4, DCUN1D1, SVIL, MVB12A, PTH
Column: sys001182163st5.xlsx-BINGO_analysis_of_V-Hhev_data-Unnamed_187

Genes (5): YWHAQ, EP300, DYNLL1, SHB, MYOC
Column: sys001182163st5.xlsx-BINGO_analysis_of_V-Hhev_data-Unnamed_189

Genes (5): HSF1, ACTB, SRSF4, ATP9B, APBB1
Column: sys001182163st5.xlsx-BINGO_analysis_of_V-Hhev_data-Unnamed_190

Genes (5): MAPT, HTRA2, NEU1, PTPRC, COG1
Column: sys001182163st5.xlsx-BINGO_analysis_of_V-Hhev_data-Unnamed_191

Genes (5): GAB2, GOLGB1, PDCD6IP, SYNJ2, NDUFA5
Column: sys001182163st5.xlsx-BINGO_analysis_of_V-Hhev_data-Unnamed_192

Genes (5): STMN1, CR1, HSF4, GAB3, ALDH1L1
Column: sys001182163st5.xlsx-BINGO_analysis_of_V-Hhev_data-Unnamed_193

Genes (5): SNCAIP, CFHR5, GAB1, NEU3, ERH
Column: sys001182163st5.xlsx-BINGO_analysis_of_V-Hhev_data-Unnamed_194

Genes (5): C3AR1, MYC, GABRB3, U2AF1, CR2
Column: sys001182163st5.xlsx-BINGO_analysis_of_V-Hhev_data-Unnamed_195

Genes (5): STAM2, DPP4, PTPRE, PDGFB, CFH
Column: sys001182163st5.xlsx-BINGO_analysis_of_V-Hhev_data-Unnamed_196

Genes (5): BMPR2, DTX1, SLC22A12, CDC7, RARA
Column: sys001182163st5.xlsx-BINGO_analysis_of_V-Hhev_data-Unnamed_197

Genes (5): PTPRA, CFI, PDGFA, ABCA1, STX5
Column: sys001182163st5.xlsx-BINGO_analysis_of_V-Hhev_data-Unnamed_198

Genes (5): RGS19, F13A1, CCL5, RAPGEF1, BATF2
Column: sys001182163st5.xlsx-BINGO_analysis_of_V-Hhev_data-Unnamed_199

Genes (5): ACTA1, MMP7, CLNS1A, NDUFA1, CCL7
Column: sys001182163st5.xlsx-BINGO_analysis_of_V-Hhev_data-Unnamed_200

Genes (5): F12, NR2C2, GMCL1, CASK, EXOSC6
Column: sys001182163st5.xlsx-BINGO_analysis_of_V-Hhev_data-Unnamed_201

Genes (5): ZDHHC6, TTC1, F10, TTK, SP1
Column: sys001182163st5.xlsx-BINGO_analysis_of_V-Hhev_data-Unnamed_202

Genes (5): VTN, CKS2, CMKLR1, PTK2, RARG
Column: sys001182163st5.xlsx-BINGO_analysis_of_V-Hhev_data-Unnamed_203

Genes (5): CSAD, CRK, POLI, MMP3, EXOSC4
Column: sys001182163st5.xlsx-BINGO_analysis_of_V-Hhev_data-Unnamed_204

Paper: PMC5781259
